Source: Rummagene, which extracts columns of genes from supplementary tables. Genes are given as human symbols even where the study used another organism, and not in the table's order.

Genes (9): APP, PSEN2, ATXN3, PSEN1, SOD1, ATXN1, ATN1, HTT, PRNP
Column: 1477-7827-2-39.nxml--Mutant_Gene
Caption: defect make them good candidates for the creation of a transgenic NHP model (Table **1**)  Autosomal dominant neurodegenerative diseases [97-98]APPPS1PS2SOD1Tauα-synucleinPrPhuntingtinataxin-1ataxin-3atrophin-1

Paper: PMC441412
